Paper: PMC8892498
Gene lists read by software from the paper's tables and supplementary files (Rummagene). Names were converted to human gene symbols, whatever the organism studied; row order is not kept.

Column: pnas.2117226119.sd01.xlsx-Dataset_S1-Gene_name
Genes (394): UBE2QL1, ANKRD6, HOXA5, VSTM5, TLCD3A, BAHD1, NLK, YRDC, TENT4A, HOXD8, SUN5, PAGR1, LRRIQ3, YPEL3, NOA1, DTX3, FOXF1, DHX40, OTUD7B, CLEC18C, ZNF652, ZCWPW1, FAHD2B, SLC35B1, ZFP91, DARS1, SH2D3A, C11orf87, ZNF410, ANAPC4, TMEM250, PPIB, CEBPG, C2orf69, FNDC3B, PPME1, SLC38A11, STRADA, ZSCAN10, DIO3, LTA, SYTL1, TCIM, KIAA0232, SPI1, ATOSB, DCLK1, DUSP7, MROH8, C1orf174, HOMER3, PLPPR4, TRAK2, CHD6, LHX8, ZNF580, ADIPOR2, TTBK1, MSL3, GRIN1, NRDC, PDHA1, CABP5, HNF4G, ZBTB18, RBM15, OPTC, C1orf74, C20orf141, ADIPOR1, RNF208, SERPINA10, EBF2, SLC25A38, TSLIG1, UNC5CL, TRAPPC1, OR9A4, CELF4, HS6ST1, WFIKKN1, TRIB2, GCM2, MAPK10, PDE7B, SIAH1, MSRA, KEAP1, CACNA1D, PHF12, LRRN4CL, XPO1, TMUB2, ZBTB10, LIN7A, HCAR2, TMED1, PHAF1, SMAD9, CELF3, JPH1, TNFSF13, NAB2, SPIN1, GRM3, FICD, RNF24, ARB2A, SKAP1, LYL1, HOXB5, SYT6, ITGB1BP2, RNF122, MTF2, EPHA6, BANP, NKX2-1, CEPT1, MPPED1, NOL8, ANGPT4, LBH, CANT1, TSTD2, HOXC4, SPRYD3, SAP18, DLX6, TPH2, RASD1, FAM78A, TMEM233, MIB1, PPM1L, KCNAB2, INAFM2, MACROD1, RND3, AMBN, MTFR1, TMEM60, ACKR5, GJC2, JAK1, LARP4B, PCDH18, KLF4, KCTD11, NRCAM, HOXA11, PHF7, BZW2, BAG4, NFATC3, TFAP2B, EMX1, TMEM240, HOXA6, IL22RA1, SPATA6, LYPLA1, PLEKHH3, MOSPD3, FANCM, KITLG, TRNT1, RNF10, PARVA, SLC17A9, MPZL2, RASL11A, SNX8, BRD1, CREB1, NYAP2, UBAP2L, RGS19, GORAB, HEPHL1, RHNO1, DUSP10, TAGAP, RBM38, BTG1, BDKRB2, RSPRY1, ZNF296, CLEC18B, RGS7BP, ZNF385D, LYPLA2, UTY, TMC3, GARRE1, EIF1, BOLA1, KIAA2013, OTULIN, ANAPC1, MED19, FAABTP, TCF25, FBXO11, CCDC34, SOX8, TCF19, TFEC, JPH3, CDH12, HSPB7, ATP6V1H, BZW1, MORF4L2, SLC35D4, PCSK7, PRPSAP2, HOXB6, DUSP6, PPP1R3C, JUNB, TMEM187, DOC2B, PIM2, LRRC20, KDM6A, MFNG, NFKBIL1, HPSE2, CTPS2, TBX2, PPP4R4, BCL3, KCNC4, NUMBL, PDGFD, NARF, STX5, USP45, STRADB, WDR41, NKX2-3, USB1, ZMAT3, PELI2, BIVM, ADRA2A, SOX9, C2CD4C, BEAN1, GARIN1A, MARVELD2, TMPRSS11F, ASB8, LHX6, TAAR5, KRTCAP2, FGF13, ARL15, RAB7B, CHURC1, HOXA4, AREG, HNRNPF, CMPK1, RIMBP2, SUGP1, ELAC2, TRMU, CLEC18A, FUT7, DDIAS, LATS1, LECT2, TAF2, EBF3, TAF10, HOXD3, SLC2A13, JTB, CCNK, ATG4D, MYCN, FOXP3, GRHPR, EXTL3, PRKD3, RTP1, AIMP1, ZBTB46, MTUS1, SMAD7, GBX2, WNK4, SETD2, ZNF703, SIX6, PSEN1, SIRT5, EVA1A, LTBP3, CCAR2, EEF1AKMT2, SNX22, SOX2, JPH4, C1orf94, CNNM2, SMARCA2, EGR2, PDGFC, SLC6A2, ZIC3, MB21D2, RAB30, PKD2L1, RELL2, ZDHHC14, TLK1, SRSF9, PABIR1, RTF1, ZMIZ2, PTCHD4, ARHGAP31, NCKIPSD, SLC6A15, PNLIPRP3, SMAD6, SUPV3L1, ZDHHC3, ABHD16B, OSGIN2, ELOVL6, ARHGEF12, ZBTB20, CLEC11A, CHMP7, FBH1, CNOT11, KLHL9, EBF1, OLIG1, GPATCH2, RNF111, C1orf210, KDM6B, RYBP, GRAMD1B, PNPO, USP27X, TBX3, CDK14, TMED8, EIF1B, CHD8, NRBF2, MARCHF4, B3GALNT2, FHIP1A, EXTL1, PHLDA3, IMPG2, ADGRL4, RNF112, TBC1D30, RREB1, SYNGAP1, SYN2, JUN, MYCL, FNDC4, EXT1, FRMD3, AKAP6, VARS2, POGLUT2, FBXO33, DTL, MEGF9, MFAP3, CEBPB, NR2E3, SAMD11, CCDC127, EDEM2, COL24A1, MDFI, PHOX2B, GARS1, MMD, PANK1, DRP2, RAP2C

Column: pnas.2117226119.sd02.xlsx-Dataset_S2-Gene_name
Genes (122): JPH1, RGS7BP, USB1, CANT1, CCAR2, SPATA6, SRSF9, RBM15, ZFP91, ARHGAP31, EIF1B, BZW1, MDFI, KCNC4, RNF111, ZSCAN10, KITLG, TCF25, UNC5CL, TBC1D30, TAAR5, EXT1, SAMD11, RIMBP2, MOSPD3, CDH12, SUPV3L1, KDM6A, PHF7, PDGFD, PSEN1, GARIN1A, JTB, TRAPPC1, ZBTB18, SMAD7, PAGR1, RELL2, ZNF410, PDGFC, SH2D3A, MYCN, ADIPOR2, PRKD3, OLIG1, CELF3, SLC35B1, SLC6A15, HOMER3, HOXA6, CCNK, TRAK2, SPIN1, DCLK1, CCDC127, DDIAS, MARVELD2, SMAD9, MTUS1, PELI2, SIX6, SLC25A38, ADGRL4, FGF13, POGLUT2, KDM6B, FBH1, BIVM, DTL, EIF1, BAG4, PHAF1, EXTL1, MTF2, ITGB1BP2, NARF, HOXD8, WDR41, TCF19, TRIB2, FANCM, TSTD2, BZW2, CHD8, PANK1, HOXB6, LRRIQ3, ARHGEF12, FBXO11, ZBTB10, TMEM233, RAP2C, HOXB5, USP27X, JPH4, USP45, ANAPC4, UTY, ZBTB20, AREG, STRADB, HOXA5, PHLDA3, MPZL2, PABIR1, MEGF9, VSTM5, RAB7B, NFATC3, ANKRD6, C1orf174, JPH3, SMAD6, CEPT1, NRBF2, COL24A1, B3GALNT2, DHX40, CEBPB, ABHD16B, PLPPR4, EDEM2
